Gene lists read by software from the paper's tables and supplementary files (Rummagene). Names were converted to human gene symbols, whatever the organism studied; row order is not kept.

Genes (7): BCL9L CSTB FTL LAMP2 PSMB1 RBMX RRAS2
Column: BMRI2021-6898093.nxml--Gene_symbol
Caption: 1(c)). The top 10 DEGs according to the value of log2FC are listed in **Table 1**  The top 10 DEGs between CRMO and matched normal tissues within GSE133378 data setsPSMB1CSTBFTLLAMP2RPS2P7BCL9LLOC728535RBMXLOC613037RRAS2

Paper: PMC7888306
